Paper: PMC12669057
Source: Rummagene, which extracts columns of genes from supplementary tables. Genes are given as human symbols even where the study used another organism, and not in the table's order.

Column: ndt-21-2603.nxml-Table_2-Top_10_in_Network_PPIRanked_by_Betweenness_Centrality
Genes (10): STAT3 ESR1 SRC JAK2 PIK3CD HSP90AA1 ERBB2 LYN EGFR FYN

Column: ndt-21-2603.nxml-Table_2-Unnamed_4
Genes (10): CNR1 STAT3 HSP90AA1 FABP3 GSK3B PSEN1 FAAH EGFR PTGS2 SCARB1

Column: ndt-21-2603.nxml-Table_2-Unnamed_7
Genes (10): GSK3B FYN SRC KDR STAT3 HSP90AA1 SCARB1 LYN EGFR PPARG
